Paper: PMC12098047
Gene lists read by software from the paper's tables and supplementary files (Rummagene). Names were converted to human gene symbols, whatever the organism studied; row order is not kept.

Column: fimmu-16-1491928.nxml-Table_2-Lasso_regression
Genes (11): AQP1 CAMK2A CLDN5 FEM1B GDF15 GNGT2 ITPR1 LY6S PLCG2 SAMD9L WNT5A

Column: fimmu-16-1491928.nxml-Table_2-Random_Forest
Genes (16): CAMK2A CYB561 DTNA FEZ1 GEMIN4 GTSE1 H2BC21 IGFBP3 ITPR1 JAZF1 NFATC1 OSBPL3 PIGO PLCG2 VEZF1 WNT5A
